Gene lists read by software from the paper's tables and supplementary files (Rummagene). Names were converted to human gene symbols, whatever the organism studied; row order is not kept.

Genes (158): ACE ACKR3 ADAM10 ADIPOQ AGTR2 AHSG AKT1 ALB ANXA1 ANXA5 APLN APLNR APOA1 APOA2 APOA5 APOB APOE APOL1 BDKRB1 BDNF C3 C4A C5 CASP3 CASR CCL11 CCL2 CCL28 CCL5 CCR2 CCR5 CD28 CD34 CD40 CD40LG CD44 CD68 CD86 CDH1 CNR1 CP CRP CSF1 CST3 CXCL1 CXCL12 CXCL16 CXCL5 CXCL8 CXCR4 CXCR5 CXCR6 EDN1 ELANE ELN ENG ESR1 F5 FASLG FGF23 FLT1 FN1 FOXP3 FPR1 FPR2 GAS6 GNB3 GPER1 GPR55 GRM8 HCAR2 HGF HIF1A HMGB1 HMOX1 ICAM1 IDO1 IFNG IGF1 IGFBP1 IGFBP3 IGFBP5 IL10 IL15 IL17A IL18 IL1B IL6 IL6R INS ITGB1 JAK2 JUN KDR KITLG LEP LGALS1 MAPK1 MAPK3 MFGE8 MIA3 MMP1 MMP2 MMP3 MMP9 MPO MTNR1B NGF NLRP3 NOS3 NOTCH1 NPY P2RY12 PCSK9 PDGFRB PECAM1 PF4 PLAU PLG PPARG PPBP PROC PROM1 PTEN PTGS2 PTPRC QSOX1 RELA RHOA SAA1 SELE SELL SERPINA1 SERPIND1 SERPINE1 SPP1 SRC STAT1 STAT3 STC2 SUCNR1 TGFB1 TIMP1 TLR1 TLR2 TLR4 TLR6 TLR7 TNC TNF TNFRSF1A TNFSF11 TNFSF13B TP53 VCAM1 VEGFA VEGFC VWF
Column: 12920_2022_1195_MOESM3_ESM.xlsx-CLUSTER1-Name
Caption: clusters. The topological parameters of all the clustered nodes are listed in Additional file **3**  Additional file 3. Topological parameter of all the clustered nodes obtained by MCODE

Genes (66): ADAM17 AGTR1 ANGPT1 ANGPT2 AR BGLAP BMP2 CAT CCL17 CCL22 CCR6 CD163 CD69 CDC42 CDH5 CDKN2A CLEC7A CTNNB1 CX3CL1 CX3CR1 CXCL13 CXCR2 CXCR3 CYBB EGF F2 F3 FCGR2A GJA1 GPT HAVCR2 HBEGF HSPA4 IGF1R IGF2 IL1A IL1RN IL33 IL5 IL7R IL9 JAG1 KIT KLRK1 LCN2 LGALS3 MIF MMP10 MMP14 MMP7 MTOR NFKB1 NOD2 NOS2 PGF PLAUR RETN SELP SIRT1 SNAI1 SOCS1 SOCS3 SOD2 SYK TBX21 TNFSF10
Column: 12920_2022_1195_MOESM3_ESM.xlsx-CLUSTER2-Name
Caption: clusters. The topological parameters of all the clustered nodes are listed in Additional file **3**  Additional file 3. Topological parameter of all the clustered nodes obtained by MCODE

Genes (84): ABCB1 AGER AGT AHR ALOX5 APOA4 APOBR APOC1 APOC2 APOC3 APOH AVP B2M BRCA1 CAMP CD4 CDKN1B CETP COL18A1 CTSB CYSLTR1 DCN EDN3 EDNRA EDNRB FOXO1 FOXO3 GCG GGT1 GHSR HPR HSPA5 IKBKB IL22 IL23A IL23R IL2RA ILK IRS1 ITGA4 ITGB2 ITGB3 JAK1 KISS1 KISS1R KLF4 LCAT LIPC LOC102724197 LPL LTB4R LYN MCAM MMP8 MSR1 NCF1 NFE2L2 NOX1 NOX4 NR3C1 OSM P2RY2 PLA2G7 PLAT PLTP PON1 SAA2 SELENOS SELPLG SOD1 TERT TIMP3 TNFAIP3 TNFRSF11B TNFRSF9 TNFSF4 TREM1 TXN UTS2 UTS2B UTS2R VDR VLDLR WNT5A
Column: 12920_2022_1195_MOESM3_ESM.xlsx-CLUSTER3-Name
Caption: clusters. The topological parameters of all the clustered nodes are listed in Additional file **3**  Additional file 3. Topological parameter of all the clustered nodes obtained by MCODE

Genes (41): ABCG5 ABCG8 ACP5 ADIPOR1 BGN BMP4 CALCA CD14 CDKN3 CHIT1 CTSK CYP19A1 DICER1 DKK1 DNMT1 EPHA2 ESR2 EZH2 HPSE HSPB1 HSPD1 ITGA2 ITGA2B ITGAV LEPR LIPG MTTP NEU1 NPC1L1 PGLYRP1 PPARA PTH PTX3 SCARB1 SIRT6 SREBF1 SREBF2 STK11 UCP1 VCL VIM
Column: 12920_2022_1195_MOESM3_ESM.xlsx-CLUSTER4-Name
Caption: clusters. The topological parameters of all the clustered nodes are listed in Additional file **3**  Additional file 3. Topological parameter of all the clustered nodes obtained by MCODE

Genes (40): ABCA1 ABCG1 ACTA2 ADIPOR2 ADM ADRB2 ANGPTL3 ANGPTL4 CTSL CTSS F2R FABP4 FADS1 FGF21 GATA2 GC GHRL HLA-DRB1 HMGCR HP HSPG2 IRS2 KLF2 LDLR LPA LTA4H MAPK7 MDK NAMPT NOTCH2 NR1H3 NRG1 OLR1 PLCG1 RARRES2 RBP4 S100A9 SCD TNFAIP6 UCP2
Column: 12920_2022_1195_MOESM3_ESM.xlsx-CLUSTER5-Name
Caption: clusters. The topological parameters of all the clustered nodes are listed in Additional file **3**  Additional file 3. Topological parameter of all the clustered nodes obtained by MCODE

Genes (6): ALOX12 ALOX15 LTC4S PLA2G2A PLA2G6 TBXAS1
Column: 12920_2022_1195_MOESM3_ESM.xlsx-CLUSTER6-Name
Caption: clusters. The topological parameters of all the clustered nodes are listed in Additional file **3**  Additional file 3. Topological parameter of all the clustered nodes obtained by MCODE

Genes (6): ACSL1 CPT1A FABP3 NCOA2 NR4A1 UBE2I
Column: 12920_2022_1195_MOESM3_ESM.xlsx-CLUSTER9-Name
Caption: clusters. The topological parameters of all the clustered nodes are listed in Additional file **3**  Additional file 3. Topological parameter of all the clustered nodes obtained by MCODE

Genes (7): AAK1 CLTCL1 LTBR NUMB PSMA6 PSMD6 SCARB2
Column: 12920_2022_1195_MOESM3_ESM.xlsx-CLUSTER11-Name
Caption: clusters. The topological parameters of all the clustered nodes are listed in Additional file **3**  Additional file 3. Topological parameter of all the clustered nodes obtained by MCODE

Genes (27): ADAM8 ADAMTS13 ADAMTS4 ADAMTS5 AKR1B1 ARSB CAP1 CD36 CDK5 CHI3L1 CTSC CTSD ELAVL1 GSTP1 MAN2B1 ORMDL3 PIK3CB PLIN2 PRDX1 RIPK2 THBS2 TLN1 TNFRSF25 TNFSF12 TRAF2 XDH YWHAZ
Column: 12920_2022_1195_MOESM3_ESM.xlsx-CLUSTER17-Name
Caption: clusters. The topological parameters of all the clustered nodes are listed in Additional file **3**  Additional file 3. Topological parameter of all the clustered nodes obtained by MCODE

Genes (557): AAK1 ABCA1 ABCB1 ABCG1 ABCG5 ABI2 ACE ACE2 ACKR3 ACP5 ACSL1 ACTA2 ADAM10 ADAM15 ADAM17 ADAM8 ADAMTS1 ADAMTS13 ADAMTS3 ADAMTS4 ADAMTS5 ADAMTS7 ADIPOQ ADIPOR1 ADM ADRB2 ADRB3 AGER AGT AGTR1 AGTR2 AGXT2 AHSG AKR1B1 AKT1 ALB ALDH2 ALMS1 ALOX12 ALOX15 ALOX5 ALOX5AP AMH ANGPT1 ANGPT2 ANGPTL3 ANGPTL4 ANGPTL8 ANXA1 ANXA5 AOC3 AP1B1 APCS APH1B APLN APLNR APOA1 APOA2 APOA4 APOA5 APOB APOBR APOC1 APOC2 APOC3 APOE APOH APOL1 AR ARG2 ARSB ATP6V1C2 AURKA AVP B2M BCL2 BDKRB1 BDNF BGLAP BGN BMP2 BMP4 BRCA1 BSG C1QC C3 C4A C5 CA2 CACNA1C CALCA CAMP CANX CAP1 CASP3 CASR CAT CCL11 CCL17 CCL2 CCL22 CCL28 CCL5 CCNB2 CCR2 CCR5 CD14 CD163 CD28 CD34 CD36 CD4 CD40 CD40LG CD44 CD59 CD68 CD69 CD86 CDC42 CDH1 CDH13 CDH4 CDH5 CDH7 CDK5 CDK9 CDKN1B CDKN1C CDKN2A CEL CETP CHI3L1 CHIT1 CLEC4E CLEC6A CLEC7A CLTCL1 CMKLR1 CNR1 CNTN1 COL18A1 COL5A1 COMMD10 COMP COMT CORIN CP CPB2 CPE CPS1 CPT1A CRP CSF1 CSGALNACT2 CST3 CTNNA3 CTNNB1 CTSB CTSC CTSD CTSK CTSL CTSS CX3CL1 CX3CR1 CXCL1 CXCL12 CXCL13 CXCL16 CXCL5 CXCL8 CXCR2 CXCR3 CXCR4 CXCR5 CXCR6 CYBA CYBB CYP11B2 CYP19A1 CYP27A1 CYP2C19 CYP2C9 CYSLTR1 DAB2IP DCN DHCR7 DHX15 DHX38 DKK1 DLGAP1 DLL4 DNMT1 DOCK4 DOCK7 DPP4 EBI3 ECE1 EDN1 EDN3 EDNRA EDNRB EGF ELANE ELAVL1 ENG ENO1 EPHA2 EPHX2 EREG ERN1 ESAM ESR1 ESR2 ETS2 EZH2 F11R F12 F2 F2R F3 F5 F7 F8 FABP2 FABP3 FABP4 FABP5 FADS1 FASLG FCGR2A FCGR3A FGF21 FGF23 FLT1 FN1 FNDC5 FOLR2 FOXA3 FOXO1 FOXO3 FOXP3 FPR1 FPR2 GAS6 GATA2 GC GCG GCLC GDF2 GGT1 GHRL GHSR GJA1 GLS2 GNB3 GP6 GPER1 GPR55 GRM8 GRN GSTA4 HAMP HBA1 HBEGF HCAR2 HDAC5 HDAC9 HERC6 HGF HIF1A HLA-DRB1 HMGB1 HMGCR HMOX1 HNF1A HNRNPC HOMER1 HP HPSE HSPA12B HSPA4 HSPA5 HSPB1 HSPD1 HSPG2 ICAM1 IFNG IGF1 IGF1R IGF2 IGFALS IGFBP1 IGFBP3 IGFBP5 IKBKB IKBKE IL10 IL12A IL15 IL17A IL18 IL1A IL1B IL1RN IL20 IL22 IL23A IL23R IL27 IL2RA IL37 IL5 IL6 IL6R IL6ST IL7R IL9 ILK INS IRS1 IRS2 ITGA2 ITGA2B ITGA4 ITGAV ITGB1 ITGB2 ITGB3 ITGB5 JAG1 JAK1 JAK2 JUN KDR KERA KISS1 KISS1R KIT KITLG KLKB1 LCAT LCN2 LDLR LEP LEPR LGALS1 LGALS3BP LGMN LIPC LIPG LMNA LPA LPL LRP1 LRP6 LTA LTA4H LTB4R LTBR LUM LYN MAN2B1 MAPK1 MAPK3 MAPK7 MARK4 MCF2L MDK MEF2C MERTK MFGE8 MIA3 MIF MLKL MMP1 MMP10 MMP12 MMP14 MMP2 MMP3 MMP7 MMP8 MMP9 MNDA MPO MTHFD2 MTNR1B MTOR MYLIP MYLK NAT2 NCF1 NCOA2 NEU1 NF2 NFATC2 NFKB1 NGF NLRP3 NOD2 NOS2 NOS3 NOTCH1 NOTCH2 NOTCH3 NPC1L1 NPPA NPY NR1D1 NR1H3 NR3C1 NR3C2 NR4A2 NRG1 NRG4 NRP1 NTN1 NUMB OLR1 ORMDL3 OSM P2RY12 P2RY2 PAFAH1B2 PAFAH1B3 PAK1 PARK7 PCSK9 PDGFC PDGFD PDGFRB PDPN PECAM1 PF4 PGF PGLYRP1 PIK3CB PLAT PLAU PLAUR PLCG1 PLG PLIN2 PLPP3 PON1 PPARA PPARG PPARGC1A PPBP PPP1R12A PRDX1 PRKAA1 PRKCE PRKCZ PROC PROCR PROS1 PSMA6 PSMD6 PTEN PTGDS PTGES PTGIS PTGS2 PTH PTPN6 PTPRC PTX3 QSOX1 RARB RARRES2 RELA RELN RETN RHOA RIPK2 RNF111 RNF213 ROCK1 ROCK2 RORA RTN3 RUNX3 S100A12 S100A8 S100A9 SAA1 SCARB2 SCD SELE SELENOP SELL SELP SERPINA1 SERPIND1 SERPINE1 SESN2 SH2B3 SHB SIRT1 SMAD1 SMAD5 SMAD7 SNAI1 SOCS1 SOCS3 SOD1 SORBS3 SORT1 SOST SPP1 SPPL2A SPPL2B SRC STAT1 STAT3 STC2 STK11 SYK TERF2IP TERT TGFB1 TGFB1I1 TIMP1 TIMP3 TLN1 TLN2 TLR1 TLR2 TLR4 TNF TNFAIP3 TNFRSF11B TNFRSF12A TNFRSF14 TNFRSF1A TNFRSF25 TNFRSF9 TNFSF10 TNFSF11 TNFSF12 TNFSF13B TNNT2 TP53 TPM2 TRAF2 TXN UBE2I UCP1 UTS2 UTS2B VCL VEGFA VEGFC VWF
Column: 12920_2022_1195_MOESM2_ESM.xlsx-Highest_confidence_score-Table_2a_Protein_protein_interactions_at_Highest_Confidence_Score
Caption: STRING revealed that 96 genes were not found in the database. Thus, networks with 89**2**  Additional file 2. Protein protein interaction at different confidence score

Genes (564): ABCG8 ADAM8 ADAMTS13 ADAMTS3 ADAMTS4 ADAMTS5 ADAMTS7 ADIPOR1 ADIPOR2 ADRB2 ADRB3 AGT AGTR1 AGTR2 AHSG AKR1B10 ALB ALDH2 ALOX15 ALOX5 ALOX5AP ANGPTL8 ANXA1 AOC3 APLN APLNR APOA1 APOA2 APOA4 APOA5 APOB APOBR APOC1 APOC2 APOC3 APOE APOH APOL1 AR AURKA AVP B2M BCL2 BDKRB1 BDNF BGLAP BMP2 BMP4 BRCA1 C3 C4A C5 CACNA2D1 CALCA CAMP CANX CAP1 CASP3 CASR CAT CCL11 CCL28 CCL5 CCNB2 CCR2 CCR5 CD14 CD160 CD28 CD36 CD4 CD40 CD40LG CD44 CD59 CD68 CD69 CD86 CDC42 CDH1 CDH13 CDH4 CDH5 CDH7 CDK5 CDK9 CDKN1B CDKN1C CDKN2A CDKN2B CDKN3 CENPU CETP CFH CHI3L1 CHIT1 CLEC6A CLTCL1 CNR1 CNTN1 COL5A1 COMT CP CPB2 CPT1A CRP CSF1 CSGALNACT2 CST3 CTNNA3 CTNNB1 CTSB CTSC CTSD CTSK CTSL CTSS CX3CL1 CX3CR1 CXCL1 CXCL12 CXCL13 CXCL16 CXCL5 CXCL8 CXCR2 CXCR3 CXCR4 CXCR5 CXCR6 CYBA CYBB CYP19A1 CYP2C19 CYP2C9 CYP7B1 CYSLTR1 DCN DHCR7 DHX38 DKK1 DLL4 DOCK4 DOCK7 DPP4 EBI3 EDN1 EDN3 EDNRA EDNRB EGF ELANE ELAVL1 ENG EPHA2 EPHX2 ERCC1 EREG ESR1 ESR2 EZH2 F2 F2R F3 F5 F7 F8 FABP4 FABP5 FADS2 FCGR2A FCGR3A FGF23 FMO3 FN1 FOXO1 FOXO3 FOXP3 FPR1 FPR2 GAS6 GC GCG GCLC GDF2 GGT1 GHRL GHSR GJA1 GLS2 GNB3 GNMT GPER1 GPR55 GPT GREM1 GRK6 GRM8 GRN GSTO1 GTF2E2 H6PD HBEGF HCAR2 HDAC5 HDAC9 HFE HGF HGFAC HIF1A HLA-DRB1 HMGB1 HMOX1 HNF1A HNRNPC HOMER1 HOMER2 HOXA1 HP HPR HPSE HSPA4 HSPA5 HSPB1 HSPD1 HSPG2 ICAM1 ICOS IFNG IGF1 IGF1R IGF2 IGFALS IGFBP1 IGFBP3 IGFBP5 IKBKB IKBKE IL10 IL12A IL17A IL18 IL1A IL1B IL1RN IL23R IL27 IL2RA IL37 IL5 IL6 IL6R IL6ST IL7R IL9 ILK INS IRS1 IRS2 ITGA2 ITGA2B ITGA4 ITGAV ITGB1 ITGB2 ITGB3 ITGB5 JAG1 JAK1 JAK2 JAM3 JUN KCNJ5 KDR KISS1 KISS1R KIT KITLG KL KLF4 KLKB1 KLRK1 LCAT LCN2 LDLR LEP LEPR LGALS1 LGALS3BP LGMN LIPA LIPC LMNA LPA LPL LRP1 LRP6 LTA LTA4H LTB4R LTBR LTC4S LUM LYN MAN2B1 MAPK1 MAPK3 MAPK7 MARK4 MBL2 MCF2L MDK MEF2C MERTK MFGE8 MIA3 MMP1 MMP10 MMP12 MMP14 MMP2 MMP3 MMP7 MMP8 MMP9 MNDA MPO MSR1 MTHFR MTNR1B MTOR MTTP MYLIP MYLK MYO5A NAT2 NCF1 NCOA2 NEU1 NF2 NFATC2 NFE2L2 NFKB1 NGF NLRP3 NOD2 NOS2 NOS3 NOTCH1 NOTCH2 NOTCH3 NOX1 NOX4 NPPA NPPB NPY NR1H3 NR3C1 NR3C2 NR4A1 NRG1 NRG4 NRP1 NTM NTN1 NUMB OGN OLR1 ORMDL3 OSBPL1A OSM P2RY12 P2RY2 PAFAH1B3 PAK1 PAPPA PARK7 PCOLCE2 PCSK9 PDGFRB PECAM1 PF4 PGF PGLYRP1 PIGR PIK3CB PLA2G7 PLAT PLAU PLAUR PLCG1 PLG PLIN2 PLPP3 PLTP PNPLA3 PON1 PON3 PPARA PPARD PPARG PPARGC1A PPBP PPIA PPP1R12A PRDX1 PRKAA1 PRKCE PRKCZ PROC PROCR PROM1 PROS1 PSMA6 PSMD6 PTEN PTGES PTGIS PTGS2 PTH PTPN22 PTPN6 PTPRC PTX3 QSOX1 RARB RARRES2 RELA RELN RETN RHO RHOA RIPK2 RNASE3 RNF111 RNF213 ROCK1 ROCK2 RORA RSAD2 RTN4 RUNX3 S100A12 S100A8 S100A9 SAA1 SCARB1 SCARB2 SELE SELENOP SELL SELP SELPLG SEMA3E SEMA7A SERPINA1 SERPIND1 SERPINE1 SERPINF1 SESN2 SGMS2 SH2B3 SHB SIRT1 SIRT6 SLC6A4 SLC9A1 SMAD1 SMAD5 SMAD7 SNAI1 SOAT1 SOCS1 SOCS3 SOD1 SOD2 SORBS3 SORT1 SOST SOX4 SOX6 SPP1 SPRY1 SRC SREBF1 SREBF2 STAT1 STAT3 STC2 STK11 SUCNR1 SYK TAT TBX21 TBXAS1 TERF2IP TERT TFPI TGFB1 TGFBI TGM2 THBD THBS2 THOC5 TIMP1 TIMP3 TLN1 TLN2 TLR1 TLR2 TLR4 TLR6 TLR7 TNC TNF TNFAIP3 TNFAIP6 TNFRSF12A TNFRSF14 TNFRSF1A TNFRSF25 TNFSF10 TNFSF11 TNFSF12 TNFSF13B TNFSF15 TNFSF4 TNKS TP53 TPD52 TPM2 TPSAB1 TRAF2 TRIB3 TSHB TUBB4A TXN TXNIP TXNRD1 TYRO3 UBE2I UCN UCP1 UCP2 UNC5B USF1 USP24 UTS2 UTS2B UTS2R VCAM1 VCL VDR VEGFA VEGFC VIM VKORC1 VLDLR VWF WNT5A XBP1 XDH YWHAZ ZFHX3
Column: 12920_2022_1195_MOESM2_ESM.xlsx-Highest_confidence_score-Unnamed_2
Caption: STRING revealed that 96 genes were not found in the database. Thus, networks with 89**2**  Additional file 2. Protein protein interaction at different confidence score

Genes (680): AAK1 ABCA1 ABCB1 ABCG1 ABCG5 ABCG8 ABI2 ABO ACE ACE2 ACKR3 ACP5 ACSL1 ACTA2 ADAM10 ADAM15 ADAM17 ADAM8 ADAM9 ADAMTS1 ADAMTS13 ADAMTS3 ADAMTS4 ADAMTS5 ADAMTS7 ADIPOQ ADIPOR1 ADIPOR2 ADM ADRB2 ADRB3 AFF3 AGER AGT AGTR1 AGTR2 AGXT2 AHR AHSG AKR1B1 AKR1B10 AKT1 ALB ALDH2 ALMS1 ALOX12 ALOX15 ALOX5 ALOX5AP AMH ANGPT1 ANGPT2 ANGPTL3 ANGPTL4 ANGPTL8 ANXA1 ANXA5 AOC3 AP1B1 APCS APH1B APLN APLNR APOA1 APOA2 APOA4 APOA5 APOB APOBR APOC1 APOC2 APOC3 APOE APOH APOL1 AQP1 AQP9 AR ARG2 ARSB ATP6V1C2 AURKA AVP B2M BCL2 BCO1 BDKRB1 BDNF BGLAP BGN BMP2 BMP4 BRAP BRCA1 BSG C1QC C3 C4A C5 CA2 CACNA1C CALCA CAMP CANX CAP1 CAPG CASP3 CASR CAT CCL11 CCL17 CCL2 CCL22 CCL28 CCL5 CCNB2 CCR2 CCR5 CCR6 CD14 CD160 CD163 CD248 CD28 CD34 CD36 CD4 CD40 CD40LG CD44 CD59 CD68 CD69 CD70 CD86 CDC42 CDH1 CDH13 CDH4 CDH5 CDH7 CDK5 CDK5RAP3 CDK9 CDKN1B CDKN1C CDKN2A CDKN2B CDKN3 CEL CELSR2 CERS5 CETP CFH CHGA CHI3L1 CHIT1 CLEC4E CLEC6A CLEC7A CLTCL1 CMKLR1 CNR1 CNTN1 COL18A1 COL5A1 COMMD10 COMP COMT CORIN CP CPB2 CPE CPS1 CPT1A CRP CRY1 CSF1 CSGALNACT2 CST3 CTNNA3 CTNNB1 CTSB CTSC CTSD CTSK CTSL CTSS CX3CL1 CX3CR1 CXCL1 CXCL12 CXCL13 CXCL16 CXCL5 CXCL8 CXCR2 CXCR3 CXCR4 CXCR5 CXCR6 CYBA CYBB CYP11B2 CYP19A1 CYP26B1 CYP27A1 CYP2C19 CYP2C9 CYSLTR1 DAB2IP DAP DCN DDAH1 DDAH2 DHCR7 DHX15 DHX38 DICER1 DKK1 DKK3 DLGAP1 DLL4 DNMT1 DOCK4 DOCK7 DPP4 EBI3 ECE1 EDN1 EDN3 EDNRA EDNRB EEF2K EFEMP1 EGF ELANE ELAVL1 ELN ELOVL2 ENG ENO1 EPHA2 EPHX2 ERCC1 EREG ERN1 ESAM ESM1 ESR1 ESR2 ETS2 EZH2 F11R F12 F2 F2R F3 F5 F7 F8 FABP2 FABP3 FABP4 FABP5 FADS1 FADS2 FADS3 FASLG FCGR2A FCGR3A FGF21 FGF23 FLT1 FN1 FNDC5 FOLR2 FOXA3 FOXO1 FOXO3 FOXP3 FPR1 FPR2 G6PC2 GALNT2 GAS6 GATA2 GC GCG GCLC GDF15 GDF2 GGT1 GHRL GHSR GJA1 GJA4 GLO1 GLS2 GNB3 GNMT GP6 GPER1 GPR55 GPT GREM1 GRK6 GRM8 GRN GSTA4 GSTM1 GSTO1 GSTP1 H6PD HABP2 HAMP HAS2 HAVCR2 HBA1 HBEGF HCAR2 HDAC5 HDAC9 HERC6 HGF HIF1A HLA-DRB1 HMGB1 HMGCR HMOX1 HNF1A HNRNPC HOMER1 HOXA1 HP HPR HPSE HSPA12B HSPA4 HSPA5 HSPB1 HSPD1 HSPG2 ICAM1 ICOS IDO1 IFNG IGF1 IGF1R IGF2 IGFALS IGFBP1 IGFBP3 IGFBP5 IKBKB IKBKE IL10 IL12A IL15 IL17A IL18 IL1A IL1B IL1RN IL20 IL22 IL23A IL23R IL27 IL2RA IL33 IL37 IL5 IL6 IL6R IL6ST IL7R IL9 ILK INS IRGM IRS1 IRS2 ITGA2 ITGA2B ITGA4 ITGAV ITGB1 ITGB2 ITGB3 ITGB5 ITLN1 JAG1 JAK1 JAK2 JUN KCNMB1 KDR KERA KISS1 KISS1R KIT KITLG KL KLF2 KLF4 KLKB1 KLRK1 LCAT LCN2 LDLR LEP LEPR LGALS1 LGALS3 LGALS3BP LGMN LIPA LIPC LIPG LMNA LOC102724197 LPA LPL LRP1 LRP6 LRRC18 LTA LTA4H LTB4R LTBR LUM LYN MAN2B1 MAPK1 MAPK3 MAPK7 MARK4 MBL2 MCAM MCF2L MDK MEF2C MERTK MFGE8 MGMT MGP MIA3 MIF MLKL MMP1 MMP10 MMP12 MMP14 MMP2 MMP3 MMP7 MMP8 MMP9 MNDA MPO MSTN MT-CYB MTHFD2 MTHFR MTNR1B MTOR MTTP MYLIP MYLK NAMPT NAT2 NCF1 NCOA2 NEU1 NF2 NFATC2 NFE2L2 NFKB1 NGF NLRP3 NOD2 NOS2 NOS3 NOTCH1 NOTCH2 NOTCH3 NOX1 NOX4 NPC1 NPC1L1 NPPA NPY NR1D1 NR1H3 NR1I2 NR3C1 NR3C2 NR4A1 NR4A2 NRG1 NRG4 NRP1 NTN1 NUMB OLR1 ORMDL3 OSM P2RX7 P2RY12 P2RY2 PAFAH1B2 PAFAH1B3 PAK1 PALLD PAPPA PARK7 PCSK9 PDGFC PDGFD PDGFRB PDPN PECAM1 PF4 PFN3 PGF PGLYRP1 PIK3CB PLA2G10 PLA2G2A PLA2G3 PLA2G6 PLA2G7 PLAT PLAU PLAUR PLCG1 PLG PLIN2 PLPP3 PLTP PNPLA3 PON1 PPARA PPARD PPARG PPARGC1A PPBP PPIA PPP1R12A PPP1R3B PRDX1 PRKAA1 PRKCE PRKCZ PROC PROCR PROM1 PROS1 PSMA6 PSMD6 PTEN PTGDS PTGES PTGIS PTGS2 PTH PTPN22 PTPN6 PTPRC PTX3 QSOX1 RARB RARRES2 RBP4 RELA RELN RETN RHO RHOA RIPK2 RNF111 RNF213 ROCK1 ROCK2 RORA RSAD2 RTN3 RUNX3 S100A12 S100A8 S100A9 SAA1 SCARB2 SCD SELE SELENOP SELL SELP SELPLG SERPINA1 SERPIND1 SERPINE1 SERPINF1 SESN2 SH2B3 SHB SIRT1 SIRT6 SMAD1 SMAD5 SMAD7 SNAI1 SOCS1 SOCS3 SOD1 SOD2 SORBS3 SORT1 SOST SOX18 SOX4 SPP1 SPPL2A SPPL2B SRC SREBF1 SREBF2 STAT1 STAT3 STC2 STK11 SYK TBX21 TERF2IP TERT TFPI TFPI2 TGFB1 TGFB1I1 TGM2 THBD THOC5 TIMP1 TIMP3 TLN1 TLN2 TLR1 TLR2 TLR4 TLR6 TLR7 TNF TNFAIP3 TNFRSF11B TNFRSF12A TNFRSF14 TNFRSF1A TNFRSF25 TNFRSF9 TNFSF10 TNFSF11 TNFSF12 TNFSF13B TNNT2 TP53 TPM2 TRAF2 TXN TXNRD1 UBE2I UCN UCP1 UTS2 UTS2B VCAM1 VCL VEGFA VEGFC VWF
Column: 12920_2022_1195_MOESM2_ESM.xlsx-High_confidence_score-Table_2b_Protein_protein_interactions_at_High_Confidence_Score
Caption: STRING revealed that 96 genes were not found in the database. Thus, networks with 89**2**  Additional file 2. Protein protein interaction at different confidence score

Paper: PMC8893053 (part 1 of 2)
